Paper: PMC10236143
Source: Rummagene, which extracts columns of genes from supplementary tables. Genes are given as human symbols even where the study used another organism, and not in the table's order.

Column: Supplementary_Data.pdf-0-Gene_symbol; ol-26-01-13865.nxml--Gene_symbols; ol-26-01-13865.pdf-5-Gene_symbols
Caption: expression was calculated by the 2−ΔΔCq method. The sequences of primers were included in **Table SI**  Supporting Data
Genes (5): G6PD, MAPK1, CCL2, MAP3K5, CAT
